Source: Rummagene, which extracts columns of genes from supplementary tables. Genes are given as human symbols even where the study used another organism, and not in the table's order.

Genes (9): AFP, ALB, CD36, DDIT3, FASN, HSPA5, SLC27A2, SLC27A5, TBP
Column: mmc1.docx-0-Gene

Paper: PMC11849064
